Paper: PMC5552238
Source: Rummagene, which extracts columns of genes from supplementary tables. Genes are given as human symbols even where the study used another organism, and not in the table's order.

Column: main.nxml--Receptor
Caption: flux assays. Relative to CCR2, 747 exhibited no appreciable inhibition of any tested receptors (**Table 1**)  Chemokine receptor selectivity profile of 747CCR1CCR2CCR3CCR4CCR5CCR6CCR7CCR8CCR9CXCR1CXCR2CXCR3CXCR4CXCR5CXCR6CXCR7
Genes (16): CCR1 CCR9 CXCR3 CXCR4 CCR5 CXCR6 CCR2 CCR4 CCR7 CXCR5 CCR8 CCR3 CCR6 ACKR3 CXCR1 CXCR2
